Paper: PMC12820039
Gene lists read by software from the paper's tables and supplementary files (Rummagene). Names were converted to human gene symbols, whatever the organism studied; row order is not kept.

Column: 42003_2025_9346_MOESM3_ESM.xlsx-Fig_4-Fig_4E; 42003_2025_9346_MOESM3_ESM.xlsx-Fig_4-Fig_4F
Genes (8): BAD, BAK1, BAX, BCL2, BCL2L11, BID, BMF, CD36
